Source: Rummagene, which extracts columns of genes from supplementary tables. Genes are given as human symbols even where the study used another organism, and not in the table's order.

Genes (898): SF3A1, KRT78, ZRANB2, HTATSF1, UHRF1, RFC1, XPO1, PHGDH, CPS1, XRCC5, DDX20, FMR1, AQR, MYH9, ADH5, COPG2, VCL, RPL36, HDLBP, NRDC, ZSWIM8, POP1, POLR1G, WDR3, TUBB2A, NEK9, HNRNPA3, HCFC1, NUMA1, TPI1, SRSF2, DDX5, SNRPD3, DSG1, RCC1, CLTC, SUPT6H, CCAR1, THRAP3, RPL9, RNF113A, HNRNPU, CKAP4, PRP4K, MRE11, RNF214, HSD17B4, DEK, PHF6, MAT2A, LTV1, KRT76, NEXN, SRBD1, TOP1, KRT8, KRR1, PDIA4, RAD50, PES1, EIF3G, GPATCH2, RPL24, WDR36, DDX6, DDX3X, MTHFD1L, RHOT2, RPN1, CTR9, PRKCSH, PRKDC, PRMT5, RPL13, HADHA, TALDO1, BSG, DDX50, MYH14, MECP2, DCAF13, SRSF3, NUP210, IMMT, EBNA1BP2, SERPINA1, SRRM1, TUFM, RPS16, MOV10, C1QBP, HSP90AB1, TUBA1B, CDK11A, SUPT5H, ZNF346, TRRAP, WDR75, HNRNPA0, NUCKS1, BAZ1A, RPS23, CENPB, ARIH1, ATP1A1, RPLP2, DNAJC13, SRRM2, ERCC3, RP1L1, RPL4, A2ML1, AMOTL1, PRPF6, URB1, IGF2BP3, KRT6B, ATP2A2, RPL32, ZNF428, FN1, PRDX1, BAZ1B, KRT6A, VIRMA, RIF1, NOP56, MBD1, HSP90B1, RPL27A, COX5B, CYFIP2, KIF11, RPS27, HRNR, LAS1L, RBMX, SMARCA5, USP10, CPNE8, DHX57, SMCHD1, RPL12, RIOK1, SLC25A5, NPM1, PHAX, RPS2, DES, KHSRP, CGNL1, RPS13, CHLSN, HSPA5, S100A7, DPYSL3, HSPA8, NCCRP1, SAFB, DHX15, CCT8, DRG1, ABCF2, DLAT, EZR, IQGAP3, KRT16, RPL30, RBM34, VPS13C, CAND1, SMC1A, LBR, DHX30, UBAP2L, ELAVL1, KPRP, MYO1B, CPSF6, NKRF, HP1BP3, KAT7, RPL5, ITPRID2, TCOF1, RBM6, SLC2A1, LMNB2, FLG, DDX55, FANCI, GTPBP1, EHMT1, ANP32B, KRT19, FLNB, BCLAF1, TAGLN2, TASOR, SNRNP200, ANXA1, PNPT1, PSMC1, NOLC1, NKTR, LDHB, CPSF7, RBM10, GAR1, DSC1, NCAPG, KPNA1, FTSJ3, ACP2, MAP4, SUMO4, FHL1, FGG, CCT2, HNRNPC, GAPDH, MTIF2, GSDMA, ZC3H14, ZNF512, KPNA2, PFN1, IMP4, H1-3, SPTB, COL14A1, DDX18, BRD1, DSC3, ENO1, MAP1B, MPDZ, PCBP2, H2AZ2, ADAR, TUBA4B, KRT72, KHDRBS3, WASHC5, SDR9C7, KIF4B, EDC4, PARP1, PCBP1, EIF2S2, AP3B1, FABP5, ZNF768, ETFB, PBRM1, PABPN1, CNOT1, DLST, SPEN, CCT3, RPS11, IRS4, DBN1, MARS1, EIF5AL1, RCN1, PHB1, PUM3, IGF2BP1, PLK1, PSMA6, CNN3, TOP2A, RPL35A, ERAL1, EPB41, HBS1L, PAF1, MCM7, NOL6, PPP2R1A, DNTTIP2, HNRNPA2B1, NCAPG2, HNRNPUL2, ASCC3, SNRPF, RBBP6, ALOX12B, KRT4, SMARCA4, RRP12, TRA2A, SRP14, CFL1, MYBBP1A, FASN, RPS6, CWC22, RPL35, FUBP1, KRT10, AP1B1, LUC7L3, CIT, KPNB1, NCAPD2, CCT5, PTBP1, TMOD3, ACTB, PELP1, RRM1, CHD4, UTP15, HSPA9, RPS14, MYH10, AK2, DSCAML1, ALDH18A1, GATAD2A, IARS1, DDX56, DNAJA2, ZNF326, GNL2, LIG1, EIF3D, SPTBN1, ARCN1, RRP1, NUP35, HDGFL2, SRSF10, RRS1, EEF1G, HNRNPDL, AHNAK, R3HDM1, SUPT4H1, SP100, ZNF207, PALS1, SCYL1, EEF1A1, PPIA, TRA2B, DHX9, SMC5, MDH2, DROSHA, CHD1, DDX23, TFRC, RPS3, AP3D1, NAP1L1, VCP, ATP5F1A, MACROH2A1, SF3B3, AARS1, RPL18, PITRM1, ATAD3A, MYO5A, RPS27A, CNBP, CLIP1, PSMA1, EIF2B2, NOAZFP, NUP133, NOP58, DKC1, STAU1, PRPF4, AKT1S1, UTP25, XRCC6, MKI67, PKP1, EIF4B, NME1, SMC3, MTREX, TNKS, YTHDC2, RPL8, WIZ, ELP1, CLSPN, C3, DNMT1, MIER1, RBM25, ANP32A, PRDX4, SRPK2, MCM4, IQGAP1, U2AF2, HSPB1, RPL10, RBM3, RPL31, FGA, UPF1, PCCB, NMD3, DHX33, POLR2B, TIMM50, SRCAP, EEF2, ADD1, HNRNPAB, SNX9, PARK7, RIOK2, RUVBL2, EPRS1, STAG2, TLN1, CDC5L, ECM1, PPHLN1, RPL29, ZCCHC17, MSN, SF3A3, SF3A2, KRI1, KRT1, ACLY, CCT7, CENPV, HMGCL, ANAPC7, PPP1CA, PNN, RPL18A, LHX6, SCAF1, SMC4, DDX17, HELLS, ZC3H18, U2SURP, PUM1, HSPA4, DDX21, WDR33, FANCD2, MCM2, PABPC1, MAGED2, H2AC20, EIF4G1, TXLNA, CAT, RPL21, RPL23, SEC16A, KRT2, DDB1, EIF5B, NASP, NOP53, PHF23, PRPF38A, MYO1C, TADA2B, RPL3, RPL23A, MATR3, ZC3H15, RPS20, TUBB4B, BLMH, ACTA1, NIFK, ESF1, MKRN2, NUP205, FXR1, ZMYM4, WDR6, PHF8, MYO3B, MYO18A, AMOT, NOL10, KRT17, TRIP6, EIF4A1, CCDC86, GALNT18, LARS1, APOA2, ARG1, USP15, LMNA, LYAR, MEX3D, COPB1, RANBP2, ZNF638, UTP18, RACK1, CKB, EIF3I, AZGP1, SLC25A3, CDH2, SRSF1, SPTAN1, JUP, DARS1, KIF5B, LETM1, RPL6, G3BP1, P4HB, SART1, RPS10, YLPM1, SFPQ, TPX2, PPAN, RPS24, MYL12B, HSPD1, PPIL4, CTNNB1, NEMF, KIF23, CDC27, MTOR, ADAMTSL3, H2BC21, HNRNPH3, TELO2, ERCC2, ZC3HAV1, NKAP, ACIN1, SNRPB, EDC3, EIF2S3, GIGYF2, HNRNPM, GYS1, SNRPD2, NAT10, KRT77, RBM4, NMT1, ABCA10, HAL, KPLCE, ILF3, SRPK1, HACD3, RHOC, NOC3L, RBM39, PTCD3, L3MBTL2, AP2B1, H3-7, KRT15, EIF4A3, UBA1, UTRN, RPL14, SAP30BP, ZC3H11A, SRSF5, KRT80, DNAJB11, EFTUD2, MAK16, GNAT3, MCCC2, HDAC1, VDAC2, CABP4, YTHDF3, RBM12B, GTF3C4, SERPINB12, TAGLN, BMS1, RPL11, POLE, H2BK1, TPM3, ADNP, NHP2, NACA, MARCKSL1, DIAPH2, RPL28, SF3B4, SUGP2, REPIN1, NOC2L, SON, EIF3CL, BYSL, MYL6, SRSF7, NOP2, BRIX1, EMD, ACADM, KIF2A, RPL37A, DYNC1I2, FLNA, DDX47, NUCLEOLIN, RPL34, CSDE1, SERPINB3, HBB, RBM19, CAPZA1, USP9X, HSPE1, CASP14, IMPDH2, TFIP11, DYNC1H1, GNB4, ZC3H4, EWSR1, MYO1D, CCDC144A, SENP3, KRT36, NGFR, TF, SNRNP70, SLC7A6OS, VIM, GNL3L, RALY, SUPT16H, HEATR1, WBP11, ABCE1, MTHFD1, DDX41, SPTBN2, HNRNPUL1, LRRC59, NUP155, PPM1G, CSTF2, CLPX, RAN, NUP93, CLPP, SF3B2, MCM3, RPS26, UNC13B, RAI14, POGZ, SOX4, NVL, DSG2, DDX46, GCN1, GNL3, UTP14A, LTF, CCT6A, ILF2, CSNK2A1, HNRNPD, ATP1B3, VPS4B, DDX10, RPS7, RPS19, DCD, TUBB3, S100A9, HADHB, RPS8, TMUB1, EIF3B, DDX1, RPL10A, A2M, GTF3C5, LIMA1, RPL22L1, ATP5F1B, TCP1, MCM5, PIP, EPB41L2, STIP1, SRRT, FHL3, SF3B1, GTF3C1, NUP107, RBM28, GPATCH8, GANAB, GEMIN5, DHX38, PABPC4, PSMB6, NOL11, POLR1A, FIP1L1, RPS15A, TRIM28, TXN, OPA1, RPL26, LARP7, HNRNPA1, CMSS1, CTSD, HP, TJP2, NONO, AFG2A, SEC61A1, FARSB, HNRNPK, KTN1, POLD1, USP36, RPSA, SYNCRIP, SENP2, SRSF9, PGAM5, KRT5, PATJ, KNOP1, MPHOSPH10, SMARCC2, DOCK7, YBX1, DNAJA1, PWP1, AARS2, HNRNPF, IK, PLBD1, UTP3, EIF2S1, RRP1B, RPS4X, AFG3L2, H2BC12, SSRP1, DSP, MFAP1, SNU13, TRAP1, MCM6, SRSF6, CSTA, NUP214, TGM3, PINX1, U2AF1, SRSF8, CHERP, GTPBP4, H2BC18, FUS, PRSS3, TKT, CPA4, FLG2, HUWE1, AKAP8, AHCTF1, ALB, TBL3, RPL19, RBM14, RHOF, LRPPRC, CBX2, AKAP8L, SRSF4, CORO1C, RBM15, RAD21, INCENP, EIF2A, RSL1D1, LRRC39, EIF3A, LCN1, TSR1, RNPS1, CEBPZ, SERPINB7, DIRAS2, DIAPH1, KRT9, DHX37, RPS21, NF1, CKAP5, PWP2, HSPH1, SMC6, TEX10, ATAD3B, CAD, PDS5B, KRT14, COPA, TOP2B, FGB, PRDX2, IWS1, DYNC2H1, CCAR2, H2AC21, XRN2, UTP20, RPLP0, PDCD11, CSTB, IARS2, FAU, URB2, RPL22, RPL7, RPS3A, APOA1, CHAMP1, RPL17, YBX3, SIPA1, RPS12, CD2BP2, ANXA2, LYZ, RPL27, HSP90AA1, RRP8, TTR, RRP9, C1orf35, C1orf167, PDCD6IP, PLEC, TPR, NOP14, AIFM1, SBSN, SND1, MYO6, PKM, ALDOA, KHDRBS1, SET, EIF3J, CCT4, SLC1A5, LMNB1, ATAD2, LEO1, TCERG1, S100A8, PGK1, KDM7A, UPF3B, RRP15, LARP1, LASP1, XRN1, PRPF40A, TRHDE, LUC7L2, UBTF, DDX54, SCRIB, HAGHL, MACROH2A2, SMC2
Column: mmc3.xlsx-Proteins-Ensembl_Gene_ID

Genes (964): ZC3H11A, MCM5, UTP4, MYL12B, PUM1, LBR, KPLCE, UHRF1, TASOR, PALS1, MCM6, SNX9, LARP1, AK2, LASP1, SRSF7, NUP214, JUP, KRT8, NONO, SRSF6, RPL6, SCRIB, PRSS3, EBNA1BP2, RBM34, HNRNPA1, LUC7L2, ANXA1, IQGAP1, CGNL1, DSG2, PALM2AKAP2, MYH10, NOL6, ANP32B, WBP11, ACTN4, C1orf167, RPL35, HCFC1, PRDX1, USP10, EIF3CL, POLR1A, RPS14, NUMA1, PRKCSH, PABPC4, CDK11A, RPS25, DKC1, AARS1, HNRNPH3, RPLP2, TUBA1B, LYAR, RPS4X, FUBP1, VPS13C, AHNAK, RPL17, SRSF8, XPO1, DIAPH2, RPLP0, NOC3L, SSBP1, NUP133, STIP1, SLC1A5, SRSF3, HSPH1, GCN1, EEF1D, KRT1, TCOF1, ABCF2, POLR1G, MYO1D, MOV10, RPS7, HSPD1, HNRNPA2B1, TRIM28, PRP4K, RBM3, EIF5B, CD2BP2, UTP14A, RPS2, POP1, AQR, ZNF768, SLC25A3, LETM1, RPL10A, CENPV, MKI67, CDH2, RPL29, ZC3H18, ITPRID2, APOA1, ZC3HAV1, PCBP1, TLN1, CTR9, SUPT6H, PELP1, SPTBN2, CENPB, MYBBP1A, RPL23A, SRCAP, DNAJC13, LUC7L3, LMNB2, MBD1, RSL1D1, SOX4, SF3A1, TBL3, CHLSN, CSTF2, SF3B2, NMT1, KRT36, RPL7, VDAC2, RBM19, HDGFL2, MAP1B, NOP9, ZNF512, PCCB, SRSF5, HSPB1, MTHFD1, PHB1, DDX23, RPS10, SDR9C7, NUP210, NOP53, MACROH2A1, PSMC1, RBM12B, DNAJA3, ZC3H14, IRS4, NCAPG2, CASP14, GNB4, KRR1, ZNF346, RRP1, PPP2R1A, ERCC3, ARG1, PHF23, REXO4, PGAM5, RPL19, TPR, KRI1, HACD3, CCDC144A, NME1, GNL2, LRPPRC, SMC1A, LARP7, CLPP, CFL1, HNRNPUL2, CCT6A, ZSWIM8, GNL3, CLTC, POLR2B, HSPA1B, NOL11, MYO18A, TRA2B, EIF3J, RPL34, SP100, ARCN1, PARP1, HSD17B4, ECM1, CEBPZ, DCAF13, SNU13, HNRNPF, SBSN, CKB, HNRNPU, ABCE1, TADA2B, NRDC, H3-7, TFIP11, DHX15, CNOT1, AP2B1, DSC3, RRP15, EIF3I, AFG3L2, SLC7A6OS, IMMT, KRT76, COPB1, TRRAP, CCT2, DSP, PGK1, CKAP4, CHD1, RIOK1, RPL14, SF3A3, CAD, HNRNPK, SPTB, RPS19, ZC3H15, CNN3, RRP1B, SRRM1, EEF1B2, CSDE1, LMNB1, GANAB, RPS17, DYNC1I2, LRRC39, RPS20, RPL24, CCAR2, CORO1C, RRM1, PDCD11, PPHLN1, CMSS1, DHX38, DYNC2H1, RPL27A, CAPZA1, DDX52, RFC1, POLR2A, PINX1, BLMH, RPL36, RPL4, NOC4L, A2ML1, SUPT5H, MCM7, LDHA, ZCCHC17, AZGP1, RPL11, SCAF1, WIZ, LRRC59, HUWE1, PSMB6, CABP4, SMC2, SMC3, KRT78, MAT2A, EPB41L2, DDX47, LIG1, RPL10, NOMO2, ZRANB2, XRCC6, DDX54, TUBA4B, FGA, RPL18A, AKAP8, PRKDC, MAK16, SRSF4, SMC6, ANAPC7, AMOT, RPS9, NOP2, ARIH1, H1-3, NUP205, PTBP1, NEK9, KRT19, SPEN, FLG2, RIOK2, MAP4, ADNP, HSPA8, ATAD2, MIER1, RPL22, CDC5L, DDX20, WDR36, MCCC2, GTPBP4, CPSF6, RBM10, EIF3D, PRSS1, U2AF2, PIP, FLOT1, UPF3B, MCM3, G3BP1, NOLC1, RCC1, PPIA, HNRNPUL1, EPB41, SMC4, FHL3, KIF23, TCERG1, RBM39, FASN, H2AC20, NUP155, CWC22, CNBP, RPS3, NUCKS1, GYS1, KIF4B, PLEC, SURF6, MSN, FXR1, PNN, MACROH2A2, PHF6, CPSF1, NKAP, LDHB, IMPDH2, IMP4, EWSR1, PES1, ABCA10, RPL12, RBBP6, DNAJB11, SERPINB12, GPATCH8, NPM1, SERPINA1, ADD1, INCENP, S100A8, DARS1, RBM6, HNRNPR, DDB1, ACADM, TSR1, GPATCH4, CAND1, UBA1, PRPF6, H2BK1, FMR1, PRPF40A, SPTAN1, DSCAML1, EIF2S2, HNRNPM, EIF4B, MYO1C, EHMT1, TNKS, WDR33, TCP1, SRSF2, DCD, RANBP2, NF1, DEK, SNRPF, GART, KRT10, C3, GTF3C1, MTREX, RPL30, FLII, APOA2, ATP1A1, RPL13, MYO1B, BCLAF1, BAZ1B, SERPINB7, CPS1, PDIA4, MARCKSL1, EIF4A3, XRN2, USP15, RPL32, LHX6, LCN1, TUBB, RBM4, AP1B1, GAPDH, CIT, ALDOA, DDX50, HAL, EIF2A, SNRNP70, RHOF, RALY, MDH2, DNAJA2, AP3D1, RBM25, DDX27, HSP90B1, SAP30BP, RACK1, RBMX, SCYL1, SIPA1, RPL22L1, CCAR1, SRSF9, FBL, CHERP, PKM, SRRM2, WASHC5, SMCHD1, EDC3, NCAPG, CLPX, RPS26, PAF1, TGM3, PRPF8, NEMF, GNAT3, TTR, CCT4, EIF3B, URB2, DSG1, IWS1, KTN1, CHAMP1, KIF5B, CDSN, KHSRP, H2AZ2, YLPM1, GTPBP1, ASCC3, ATP5F1A, DNMT1, BOP1, DDX17, PHF8, WDR75, NKTR, MPHOSPH10, ELAVL1, RPS21, PRMT5, CTTN, SNRNP200, FN1, MYO6, HNRNPA3, TF, BSG, EIF3G, DDX51, VPS4B, RPL18, UTP25, HAGHL, CHD4, DDX46, MYO3B, ZNF428, PDCD6IP, SRBD1, MEX3D, MPDZ, TKT, IQGAP3, EIF5AL1, CCT8, SRPK1, HADHB, ACP2, POLD1, PHRF1, SET, NAT10, ZMYM4, TGM1, POLE, YTHDF3, TUBB3, IARS1, TEX10, RPL27, RPL8, TFRC, SAFB, HBS1L, DLAT, EZR, GAR1, SF3B3, DDX56, AARS2, RHOT2, FGG, RRP12, TAGLN2, DHX16, ALB, CDC27, CCT7, FAU, NOP14, NVL, RPS12, PFN1, LARS1, HSPA4, NUP93, CCDC86, PHAX, CTNNB1, STAU1, FLG, HSP90AA1, KNOP1, HNRNPA0, MIF, UPF1, MYH9, DROSHA, VIM, DDX41, PRDX2, ADH5, TXN, PRRC2A, SLC16A1, KPNB1, RUVBL1, STAG2, PITRM1, ANP32A, NEXN, DNTTIP2, HADHA, KHDRBS3, KPNA1, TUBB4B, NOL10, YTHDC2, FANCD2, MYO5A, UTP20, MYH14, HBB, KRT14, KRT9, NKRF, RPL37A, SFPQ, BMS1, RIF1, EIF4A1, CKAP5, RCN1, PPM1G, HRNR, ETFB, TXLNA, P4HB, AFG2A, PABPC1, CSTA, UTP15, ADAR, MATR3, PRPF38A, GTF3C4, ATP5F1B, KRT17, LIMA1, CBX2, MYL6, U2SURP, EIF2S1, ZNF326, KIF11, MCM2, DBN1, HSPA9, HDAC1, NACA, EEF1G, HSPE1, LTV1, S100A7, CCT5, ENO1, DHX37, MRE11, TIMM50, TJP2, FANCI, RPS8, H2BC18, ATAD3B, IGF2BP1, COL14A1, KRT16, CTSD, HEATR1, SMARCA4, S100A9, NAP1L1, UBAP2L, RBM28, TRHDE, RCC2, PWP2, SMARCC2, VCL, NASP, COPG2, SSRP1, BRD2, KRT77, DHX33, CAT, U2AF1, PTCD3, PDS5B, XRCC5, ERAL1, PPAN, HSP90AB1, PWP1, ZNF207, SRP14, CANX, KDM7A, SRSF10, DDX18, SBNO2, HNRNPD, MDN1, C1QBP, PCBP2, FARSB, DNAJA1, KPRP, SLC25A5, PSMA1, TAGLN, DHX30, VCP, SERPINB3, POGZ, LAS1L, SF3B4, CSNK2A1, SEC16A, FLNB, GPATCH2, DIAPH1, RPS27, NHP2, BAZ1A, PPIL4, DRG1, UTP18, CLK2, ILF2, MDC1, TOP2B, H2BC21, FHL1, GEMIN5, TJP1, WDR3, RPL3, RAI14, YBX1, TALDO1, DDX6, ATP1B3, SON, AKT1S1, MKRN2, SPTBN1, SENP2, SLC2A1, CPA4, ACTA1, TUFM, AIFM1, SF3B1, HELLS, KPNA2, NCCRP1, HNRNPL, INTS3, GIGYF2, R3HDM1, TPI1, FUS, EMD, RBM14, CDK7, DDX24, PLBD1, SART1, RPS3A, GTF3C5, RRS1, AHCTF1, RPS15A, RPS13, AP3B1, ERCC2, RPS6, DPYSL3, SMC5, GSDMA, RPL7A, PRDX4, RUVBL2, PNPT1, RNPS1, VIRMA, KRT72, ALOX12B, NUCLEOLIN, ALYREF, YTHDC1, KRT4, RPSA, USP9X, TUBB2A, XRN1, RPL28, BYSL, SNRPD3, ALDH18A1, IARS2, RAD50, SYNCRIP, PRPF4, EIF2B2, AKAP8L, H2AC25, RPL5, NMD3, EIF2S3, SRSF1, TMUB1, DSC1, UTRN, HSPA5, ANXA2, HP1BP3, TMOD3, BAG6, MTOR, CYFIP2, SRRT, KRT2, RP1L1, RPL31, H2AC21, URB1, EEF2, ACLY, RAD21, EDC4, SRPK2, ACTB, DDX21, KRT80, RNF113A, GATAD2A, RPL26, KRT15, TRIP6, DDX5, WDR46, DES, MTHFD1L, AATF, FABP5, HNRNPC, RPL35A, TPM3, DDX10, RPN1, IK, HTATSF1, HMGCL, USP36, RPS27A, BRD1, DLST, FLNA, GNL3L, UNC13B, RPL23, RPS24, PBRM1, PHGDH, LMNA, DOCK7, A2M, SUGP2, FGB, TOP2A, RBM15, CPSF7, MARS1, ABCF1, ZNF638, CLIP1, SEC61A1, HNRNPDL, PKP1, RRP8, SUPT4H1, NDUFS1, COPA, RHOC, KRT5, DDX1, UBTF, L3MBTL2, MECP2, H2BC12, NOP58, C1orf35, SND1, ESF1, ELP1, MCM4, MAGED2, TAF15, LTF, PLK1, EHMT2, HP, NOP56, KRT6B, CLSPN, TRA2A, HDLBP, TRAP1, DDX3X, PUM3, DIRAS2, DHX57, BRIX1, RRP9, SMARCA5, ILF3, NOAZFP, GALNT18, FTSJ3, DYNC1H1, KHDRBS1, ATP2A2, ZC3H4, KRT6A, LYZ, REPIN1, RPS11, EPRS1, TPX2, LEO1, KAT7, ADAMTSL3, NCAPD2, RPS18, RAN, HNRNPH1, IGF2BP3, SENP3, NOC2L, DDX55, RPS16, EEF1A1, AMOTL1, NIFK, EIF3A, RPS23, RNF214, HNRNPAB, NUP107, SF3A2, NGFR, OPA1, TOP1, MFAP1, KRT23, TELO2, WDR6, FIP1L1, PSMA6, NUP35, CCT3, UTP3, PPP1CA, PARK7, DHX9, COX5B, EFTUD2, THRAP3, SUPT16H, PATJ, MTIF2, YBX3, ACIN1, SNRPD2, SUMO4, RPL21, KIF2A, SNRPB, ATAD3A, CPNE8, CSTB, EIF4G1, PABPN1
Column: mmc3.xlsx-Proteins-Gene_Symbol

Paper: PMC11253531
